Source: Rummagene, which extracts columns of genes from supplementary tables. Genes are given as human symbols even where the study used another organism, and not in the table's order.

Genes (529): AAGAB, ABCB9, ABL2, ADAMTSL1, ADAT2, ADISSP, ADM5, ADORA2A, ADORA2B, ADSL, ADSS2, AK2, ALG10B, ALG14, ALG8, ALG9, ALKBH3, ALKBH6, ALOX5AP, ANAPC15, AOPEP, APTX, ARHGEF39, ARL6, ARMC6, ARSI, ARTN, ARV1, ASAH2B, ASB6, ATP1B3, ATP5MJ, ATP6V1G1, ATPAF2, B3GALT4, B3GALT9, B4GALNT1, BBC3, BBS4, BIRC5, BLMH, BLOC1S4, BOLA3, BRCA1, BRD9, BTG3, BUB1B, C15orf40, C17orf58, C17orf75, C1QL1, C5orf22, C6orf120, CABP1, CARS2, CBX8, CCDC138, CCDC17, CCDC47, CCDC51, CCNC, CD72, CDC45, CDCA5, CDCA7, CDK1, CDKN3, CDPF1, CEBPZOS, CENPM, CENPN, CENPU, CENPV, CENPW, CHCHD1, CHCHD7, CHI3L1, CHST2, CINP, CLDND2, CLEC11A, CMSS1, CNIH4, COA3, COA6, COMMD4, COPZ1, COQ2, COQ3, COQ7, COX11, COX20, CSE1L, CSKMT, CTPS1, CTSG, CWC15, CXCL3, CYB5R5, DAD1, DARS2, DCPS, DCTPP1, DCUN1D3, DDX55, DERL2, DERL3, DIAPH3, DMAC2, DNAAF2, DNASE1L2, DOLK, DOLPP1, DONSON, DPCD, DRG1, DTX1, DTYMK, DUSP22, DUSP28, EDARADD, EDC3, EEF1E1, EFTUD2, EGLN2, EIF1AX, EIF2AK3, EIF2B2, EIF4E2, ELANE, EMC4, EMG1, ENAH, ERAL1, ERN1, ESD, EXOSC10, EXOSC2, EXOSC5, F2RL2, FAM216A, FANCC, FARSB, FDXACB1, FKTN, FLCN, FMC1, FOXP2, FSCN2, GAL, GATC, GDPGP1, GEMIN4, GFI1, GGH, GGPS1, GIPR, GLA, GLB1L2, GLO1, GLOD4, GLRX2, GMNN, GPRIN2, GPS2, GTF3C4, GTPBP3, GUSB, H1-2, H2AC20, H2AC25, H2BC11, H2BC18, H2BC4, H2BC5, H3C4, H4C16, H4C8, HACD3, HARBI1, HCFC1, HDDC3, HELLS, HIC1, HIGD1B, HNRNPA1, HOXA4, HOXB4, HOXB6, HSBP1, HSCB, HSD17B10, HSPA1A, HSPA1B, HSPA6, HSPBP1, HTR2B, HYAL3, ID3, IFFO1, IFI27L1, IFT56, IGFLR1, IGLL5, IL11, IPO9, IQCC, IRAG2, ITGB7, IZUMO4, KBTBD8, KIAA1191, KIF7, KLHL8, KRABD2, L2HGDH, LAS1L, LBR, LCLAT1, LCMT2, LGR5, LNP1, LRRC75A, LSM4, LTAP1, LUC7L2, LY6G5C, LYPD3, LYRM4, LYSMD1, MAB21L1, MACIR, MAP3K14, MBTPS2, MCAT, MCTS1, MCTS2, MCUB, MCUR1, MDH2, MDP1, METTL23, METTL2A, METTL6, MICOS10, MIEF1, MIF4GD, MILR1, MINDY4, MIS12, MITD1, MIX23, MKKS, MKX, MPI, MPLKIP, MPV17L2, MRPL21, MRPL27, MRPL40, MRPL46, MRPL51, MRPL57, MRPS11, MRPS15, MRPS16, MRPS17, MRPS23, MTCL1, MTHFS, MTMR2, MTRR, MYCBP, NAA20, NABP2, NAT1, NBDY, NDUFA12, NDUFAB1, NDUFC2, NEU3, NFKBID, NKX3-2, NME1, NMU, NOM1, NOP2, NOP56, NRM, NT5C3B, NT5DC3, NTPCR, NUDT17, NUDT19, NUDT5, NUP155, NUTF2, ORMDL2, OVGP1, PAICS, PAN3, PANK2, PBK, PCLAF, PCMT1, PDCD2, PDCD4, PDCD5, PDF, PGBD1, PHF19, PIGL, PIGM, PIN4, PIRT, PIWIL4, PLA2G12A, PLD6, PM20D2, POFUT4, POGK, POLA2, POLE2, POLR2C, POLR2D, POLR2H, POP4, POP7, PPIE, PPIH, PPM1G, PPP1R3E, PPP2CA, PPT1, PRL, PRMT1, PRPH, PRPS1, PRR3, PRR7, PSMB1, PSMB5, PSMB7, PSMC5, PSMD12, PSMG1, PSMG4, PSTK, PTGER1, PWP2, PYGO2, QRFP, RABGGTB, RABIF, RAD18, RADX, RANBP1, RBM14, RBM3, RBM4, RBMX, RBX1, RCN2, RFC2, RFC3, RFC5, RFT1, RNASE2, RNASE4, RNASE6, RPF2, RPL17, RPL21, RPL36A, RPL39, RPL7L1, RPL9, RPRD1A, RPS26, RWDD1, SDHAF2, SDHAF3, SERAC1, SFXN1, SFXN4, SHISA2, SIGMAR1, SKA2, SKIC8, SLC18B1, SLC25A11, SLC25A17, SLC25A51, SLC35A4, SLC35B4, SLC35G2, SLC36A4, SLC38A11, SLC67A2, SLIRP, SMARCB1, SMIM10, SMIM11, SMIM8, SMUG1, SNAI3, SNRNP25, SNRNP27, SNRPA, SNRPB2, SNRPE, SNX15, SPRTN, SPRYD4, SPRYD7, SPSB2, SRD5A3, SRGN, SSBP1, SSTR1, STMN1, STXBP4, SUMO3, SUPT7L, SUV39H1, SUZ12, SYAP1, TACO1, TAF10, TAF9B, TATDN1, TCIM, TDRD9, TEDC1, TEX30, TEX9, TGDS, THUMPD2, TIMCC, TIPRL, TLCD3A, TMED2, TMEM106C, TMEM107, TMEM165, TMEM18, TMEM237, TMEM25, TMEM255A, TMEM38B, TMEM39B, TMEM97, TNFRSF18, TNFSF4, TOMM20, TOMM34, TOMM40, TP53, TPRKB, TPSAB1, TPSB2, TPSD1, TRABD, TRIAP1, TRIP13, TRMT10C, TRNAU1AP, TSNAX, TSPAN6, TTI2, TUSC2, U2AF1, UAP1, UBE2D2, UBL4A, UFD1, UFSP1, UNK, UPK1B, UQCC6, UQCRH, USP39, UTP25, VBP1, VCF2, VDAC2, VGF, VMA21, VMP1, VPREB3, VPS29, VPS35, VRK1, WARS2, WDR3, WDR4, WDR5B, WDR73, WDR77, WEE1, XPO5, XRCC6, XTBD1, YPEL4, ZBTB45, ZBTB9, ZDHHC6, ZFP64, ZNF138, ZNF146, ZNF18, ZNF23, ZNF274, ZNF284, ZNF367, ZNF391, ZNF420, ZNF446, ZNF485, ZNF511, ZNF512, ZNF569, ZNF575, ZNF580, ZNF688, ZNF714, ZNF747, ZNF79, ZSCAN22
Column: mmc4.xlsx-Stomach_DOWN-Ensembl_Gene_ID

Genes (532): AAGAB, ABCB9, ABL2, ACBD6, ADAMTSL1, ADAT2, ADISSP, ADM5, ADORA2A, ADORA2B, ADSL, ADSS2, AK2, ALG10, ALG14, ALG8, ALG9, ALKBH3, ALKBH6, ALOX5AP, ANAPC15, AOPEP, APTX, ARHGEF39, ARL6, ARMC6, ARSI, ARTN, ARV1, ASAH2B, ASB3, ASB6, ATP1B3, ATP5MJ, ATP6V1G1, ATPAF2, B3GALT4, B4GALNT1, BBC3, BBS4, BIRC5, BLMH, BLOC1S4, BOLA3, BORCS8-MEF2B, BRCA1, BRD9, BTG3, BUB1B, C15orf40, C17orf58, C17orf75, C1QL1, C5orf22, C6orf120, CABP1, CARS2, CBX8, CCDC138, CCDC17, CCDC47, CCDC51, CCNC, CD72, CDC45, CDCA5, CDCA7, CDK1, CDKN3, CDPF1, CENPM, CENPN, CENPU, CENPV, CENPW, CHCHD1, CHCHD7, CHI3L1, CHST2, CINP, CLDND2, CLEC11A, CMSS1, CNIH4, COA3, COA6, COMMD4, COPZ1, COQ2, COQ3, COQ7, COX11, COX20, CSE1L, CTPS1, CTSG, CWC15, CXCL3, CYB5R5, DAD1, DARS2, DCPS, DCTPP1, DCUN1D3, DDX52, DDX55, DERL2, DERL3, DIAPH3, DMAC2, DNAAF2, DNASE1L2, DOLK, DOLPP1, DONSON, DPCD, DRG1, DTX1, DTYMK, DUSP22, DUSP28, EDARADD, EDC3, EEF1E1, EFTUD2, EGLN2, EIF1AX, EIF2AK3, EIF2B2, EIF4E2, ELANE, EMC4, ENAH, ERAL1, ERCC6, ERN1, ESD, EXOSC10, EXOSC2, EXOSC5, F2RL2, FAM216A, FANCC, FARSB, FDXACB1, FKTN, FLCN, FOXP2, FSCN2, GAL, GATC, GDPGP1, GEMIN4, GFI1, GGH, GGPS1, GIPR, GLA, GLB1L2, GLO1, GLOD4, GLRX2, GMNN, GPRIN2, GPS2, GTF3C4, GTPBP3, GUSB, H1-2, H2AC20, H2AC25, H2AC8, H2BC11, H2BC18, H2BC5, H3C1, H4C9, HACD3, HARBI1, HCFC1, HDDC3, HELLS, HIC1, HIGD1B, HNRNPA1, HOXA4, HOXB4, HOXB6, HSBP1, HSCB, HSD17B10, HSPA1A, HSPA6, HSPBP1, HTR2B, HYAL3, ID3, IFFO1, IFI27L1, IFT56, IGFLR1, IGLL5, IKBKG, IL11, IPO9, IQCC, IRAG2, ITGB7, IZUMO4, KBTBD8, KIAA1191, KIF7, KLHL8, KRABD2, L2HGDH, LAS1L, LBR, LCLAT1, LCMT2, LENG9, LGR5, LNP1, LRRC75A, LSM4, LTAP1, LUC7L2, LY6G5C, LYPD3, LYRM4, LYSMD1, MAB21L1, MACIR, MBTPS2, MCAT, MCTS1, MCUB, MCUR1, MDH2, MDP1, METTL23, METTL2A, METTL6, MICOS10, MIEF1, MIF4GD, MILR1, MINDY4, MIS12, MITD1, MIX23, MKKS, MKX, MPI, MPLKIP, MPV17L2, MRM1, MRPL21, MRPL27, MRPL40, MRPL46, MRPL51, MRPL57, MRPS11, MRPS15, MRPS16, MRPS17, MRPS21, MRPS23, MTCL1, MTHFS, MTMR2, MTRR, MYCBP, NAA20, NABP2, NAT1, NDUFA12, NDUFAB1, NDUFC2, NEU3, NFKBID, NKX3-2, NME1, NMU, NOM1, NOP2, NOP56, NRM, NT5C3B, NT5DC3, NTPCR, NUDT17, NUDT19, NUDT5, NUP155, NUTF2, ORMDL2, OVGP1, PAICS, PAN3, PANK2, PBK, PCLAF, PCMT1, PDCD2, PDCD4, PDCD5, PDF, PGBD1, PHF19, PIGL, PIGM, PIN4, PIRT, PIWIL4, PLA2G12A, PLD6, PM20D2, POFUT4, POGK, POLA2, POLE2, POLR2C, POLR2D, POLR2H, POLR2J, POP4, POP7, PPIE, PPIH, PPM1G, PPP1R3E, PPP2CA, PPT1, PRL, PRMT1, PRPH, PRPS1, PRR3, PRR7, PSMB1, PSMB5, PSMB7, PSMC5, PSMD12, PSMG1, PSMG4, PSTK, PTGER1, PWP2, PYGO2, QRFP, RABGGTB, RABIF, RAD18, RADX, RANBP1, RBM14, RBM3, RBM4, RBX1, RCN2, RFC2, RFC3, RFC5, RFT1, RHEX, RNASE2, RNASE4, RNASE6, RPF2, RPL17, RPL21, RPL36A, RPL39, RPL7L1, RPL9, RPRD1A, RPS26, RWDD1, SDHAF2, SDHAF3, SERAC1, SFXN1, SFXN4, SHISA2, SIGMAR1, SKA2, SKIC8, SLC18B1, SLC25A11, SLC25A17, SLC25A51, SLC35A4, SLC35B4, SLC35G2, SLC36A4, SLC38A11, SLC67A2, SLIRP, SMARCB1, SMIM10, SMIM11, SMIM8, SMUG1, SNAI3, SNRNP25, SNRNP27, SNRPA, SNRPB2, SNRPE, SNX15, SPRTN, SPRYD4, SPRYD7, SPSB2, SRD5A3, SRGN, SSBP1, SSTR1, STMN1, STXBP4, SUMO3, SUPT7L, SUV39H1, SUZ12, SYAP1, TACO1, TAF10, TAF9B, TATDN1, TBCE, TCIM, TDRD9, TEDC1, TEX30, TEX9, TGDS, THUMPD2, TIMCC, TIMM23B, TIPRL, TLCD3A, TMED2, TMEM106C, TMEM107, TMEM165, TMEM18, TMEM237, TMEM25, TMEM255A, TMEM38B, TMEM39B, TMEM97, TNFRSF18, TNFSF4, TOMM20, TOMM34, TOMM40, TP53, TPRKB, TPSAB1, TPSB2, TPSD1, TRABD, TRIAP1, TRIP13, TRMT10C, TRNAU1AP, TSNAX, TSPAN6, TTI2, TUSC2, U2AF1, UAP1, UBE2D2, UBL4A, UFD1, UFSP1, UNK, UPK1B, UQCC6, UQCRH, USP39, UTP25, VBP1, VCF2, VDAC2, VGF, VMA21, VMP1, VPREB3, VPS29, VPS35, VRK1, WARS2, WDR3, WDR4, WDR5B, WDR73, WDR77, WEE1, XPO5, XRCC6, XTBD1, YPEL4, ZBTB45, ZBTB9, ZCCHC3, ZDHHC6, ZFP64, ZNF138, ZNF146, ZNF18, ZNF23, ZNF274, ZNF284, ZNF367, ZNF391, ZNF420, ZNF446, ZNF485, ZNF511, ZNF512, ZNF569, ZNF575, ZNF580, ZNF688, ZNF714, ZNF747, ZNF79, ZSCAN22
Column: mmc4.xlsx-Stomach_DOWN-Gene_Symbol

Genes (286): AARSD1, ACAD10, ACCS, ADAT2, AFMID, AGO3, ALG13, ALKBH6, AMT, ANAPC4, ANGEL2, ANKAR, ANKHD1, ANKRD10, ANKS3, AP4B1, ARGLU1, ASB3, ASIP, AVIL, BBIP1, BMS1, BOLA1, BRF1, C14orf93, C1QTNF6, C20orf204, C21orf58, C2orf92, CARF, CATSPER2, CCDC125, CCDC17, CCDC78, CCNT2, CDK3, CENPC, CFAP68, CLHC1, COA5, COX20, CRBN, CREBZF, DDTL, DDX17, DDX19B, DGKE, DIP2A, DMTF1, DNASE1, DNASE1L2, DORIP1, DTWD1, EEF1AKMT2, EGFL8, EID2B, EIF4A1, EME1, ENDOV, ERCC5, ERMARD, EXD3, EXOG, FAM149B1, FAM193B, FAM228B, FBXO48, FSCN2, GEN1, GK5, GP1BA, GPHRB, GPS2, GTF2IRD2B, H4C9, HAUS7, HEMK2, HNRNPU, HOXA9, IFT80, INTS4, INTS6L, IPO4, IQCC, JMJD7-PLA2G4B, KCNAB3, KCNMB3, KHDC4, KLHDC1, KPNA5, KRABD2, KRABD4, KRABD5, KRTCAP2, L3MBTL1, LHX4, LINS1, LNP1, LRCH3, LUC7L, MAP3K12, MBLAC1, METAP1D, METTL23, METTL25, MIDEAS, MLH3, MRPL53, MSANTD2, MTCP1, MTERF2, MTRF1, MYSM1, NAA16, NBPF14, NDST2, NDUFA11, NEK4, NKTR, NOD1, NPHP3, NRIP2, NTN5, NUDT13, NUDT17, OGT, OSGEP, PAN3, PCBD2, PEX39, PGBD2, PHIP, PHYKPL, PIGG, PIGL, PILRB, PNISR, POLE, POLI, POLR2H, POLR2J, PPP1R3E, PRL, PRORP, PRPF3, PRPF39, PSMC1, PSMG4, PSTK, PTBP2, PTCD3, PWWP2A, QTGAL, RABL2A, RABL2B, RAD52, RALGAPA1, RBM34, RBM39, RBM4, RMND5B, RPL31, RPL36A, RPL39, RPL9, RPS6KB1, RSKR, RWDD3, SANBR, SARNP, SARS2, SETD4, SETMAR, SFXN2, SLC22A15, SLC25A53, SMUG1, SNX15, SOX4, SPACA6, SPATA25, STRADA, TARBP1, TAS2R31, TAS2R5, TATDN1, TBC1D32, TEDC1, THADA, THOC1, THUMPD2, TIAL1, TM2D1, TMEM183A, TMEM234, TMEM74B, TRAPPC12, TRIM13, TRIM34, TRIM41, TRIM52, TRMT10B, TRMU, TRNAU1AP, TSNARE1, TTC21B, TTC32, TTLL3, TUBE1, TVP23C, TYW5, UFSP1, UPF3A, UQCC6, USP49, UVSSA, VCPKMT, WASHC1, WDR5B, WDR73, YTHDC2, ZBED5, ZBED8, ZBTB25, ZGLP1, ZKSCAN3, ZMAT1, ZMYM6, ZNF107, ZNF140, ZNF169, ZNF180, ZNF224, ZNF226, ZNF266, ZNF276, ZNF280D, ZNF292, ZNF3, ZNF30, ZNF302, ZNF333, ZNF337, ZNF354B, ZNF37A, ZNF383, ZNF417, ZNF432, ZNF440, ZNF446, ZNF485, ZNF493, ZNF514, ZNF529, ZNF550, ZNF551, ZNF566, ZNF587, ZNF594, ZNF606, ZNF611, ZNF621, ZNF655, ZNF680, ZNF7, ZNF736, ZNF75A, ZNF75D, ZNF780A, ZNF780B, ZNF783, ZNF785, ZNF789, ZNF79, ZNF793, ZNF8, ZNF814, ZNF816, ZNF836, ZNF839, ZNF841, ZNF846, ZRANB3, ZRSR2, ZSCAN30, ZXDC
Column: mmc4.xlsx-Uterus_UP-Gene_Symbol

Genes (677): ABCC1, ABCC8, ABHD16A, ABI3BP, ABTB1, ACAP1, ACBD4, ACOX3, ACP2, ACP6, ACTA2, ADAM33, ADAMTS1, ADAMTS12, ADAMTS2, ADAMTS5, ADAMTS7, ADAMTSL1, ADGRA2, ADGRD1, ADGRE5, ADM5, ADRA2C, AEBP1, AFAP1L1, AIF1, AKNA, AKT1S1, ALDH3B1, ALG1, ALKBH6, ALOX12, ALX4, AMDHD2, AMOTL2, ANGPT1, ANGPTL7, ANKRD65, ANTKMT, ANTXR1, ANXA13, APCDD1L, APOBR, APOL4, ARFRP1, ARHGAP4, ARHGAP45, ARHGAP9, ARHGDIB, ARHGEF1, ARHGEF2, ARID3A, ARSJ, ASAP3, ASB6, ATOH8, ATP2A3, B3GALT4, B4GALT7, BACC1, BBC3, BDKRB1, BET1L, BGN, BLOC1S4, BMPER, BOC, BTBD19, BTC, C11orf21, C11orf24, C12orf75, C17orf107, C19orf25, C19orf38, C1QTNF3, C1QTNF7, C1R, C1S, C20orf141, C20orf203, C2CD4B, CA2, CA3, CACFD1, CALD1, CALHM2, CALHM5, CAPN5, CARD19, CARD9, CARMIL2, CARS2, CBFA2T3, CBX8, CCBE1, CCDC102A, CCDC102B, CCDC142, CCDC71, CCDC80, CCDC88B, CCDC97, CCL26, CCN4, CCR10, CD248, CD300A, CD34, CD37, CD52, CD69, CD72, CDC14B, CDC42EP2, CDC42EP3, CDC42EP5, CDON, CDPF1, CEACAM4, CEMIP, CFAP119, CHIC2, CHPT1, CHST11, CHST14, CIAO3, CIDEB, CIITA, CITED2, CLCF1, CLMP, CMTM7, CNPY3, COL13A1, COL14A1, COL15A1, COL16A1, COL1A2, COL22A1, COL23A1, COL27A1, COL3A1, COL4A4, COL4A6, COL5A2, COL6A1, COL6A2, COL6A3, COL8A2, COLEC12, COPZ2, CORO1A, CORO1B, CORO2A, CORO7, COTL1, CPA3, CPAMD8, CPXM1, CPZ, CREB3L4, CRTC2, CSNK1D, CSPG4, CSRNP1, CST7, CTDNEP1, CTF1, CTHRC1, CTSK, CTSW, CTU2, CXCL8, CXCR4, CYBA, CYGB, CYP4X1, CYSRT1, CYTH3, CYTL1, DALRD3, DBP, DCAF15, DCHS1, DDAH2, DDR2, DDX51, DENND2A, DENND2B, DIPK1B, DISP1, DOK2, DOK3, DRAM1, DSTN, DUSP2, DYNLT4, DYNLT5, EDN3, EFEMP1, EFEMP2, EGLN2, EGR1, EID2, ELAC1, ELF4, ELN, EMILIN1, EMP3, EMX2, ENDOU, EPHA2, EPHB3, ERBB3, ERG, ERICH4, EVA1A, F2RL2, FAM20C, FAM229A, FAM53A, FAM78A, FANK1, FAP, FBLIM1, FBLN1, FBLN5, FBN1, FCGRT, FCHO1, FERMT3, FES, FGD1, FGD5, FGF10, FGF7, FHOD1, FKBP11, FMNL1, FOSL1, FOXL1, FOXP2, FRAT1, FREM1, FRMD4A, FSTL1, FUT2, FXYD5, FZD2, GABARAP, GADD45B, GAL3ST4, GALNT4, GAS1, GATA5, GLI2, GLI4, GLIS2, GLIS3, GLT8D2, GMFG, GMIP, GNAI2, GPBAR1, GPN2, GPR161, GPSM3, GPX7, GREM1, GRK2, GRK6, GSTM5, GSTO2, HBA1, HBA2, HCST, HDDC3, HEPH, HERPUD2, HIC1, HMCN2, HOXA3, HOXB5, HOXB6, HOXD3, HSD17B11, HUNK, HYAL3, ICAM3, ICOSLG, ID1, ID3, IER5, IER5L, IFFO1, IFT20, IFT70A, IGFBP2, IGFBP6, IHH, IKZF4, IL15RA, IL20RA, IL2RG, INKA1, INPP5D, IRAG1, IRF2BP1, IRS1, ITGA10, ITGA11, ITGA9, ITGBL1, ITM2A, JAK3, JDP2, JUNB, JUND, KANK2, KANK3, KAT5, KCNK5, KCNMB1, KCNMB2, KCTD15, KDELR3, KDM4D, KIAA1614, KIF7, KLF2, L3HYPDH, LAPTM5, LASP1, LAT2, LAYN, LEMD2, LENG1, LGR6, LIF, LILRA2, LIMD2, LMO2, LMOD1, LNP1, LPAR2, LRCH4, LRFN1, LRMDA, LRRC14, LRRC34, LRRK1, LRRN4CL, LSP1, LTB, LTBP1, LTBP2, LUM, LYL1, LZTR1, MAFF, MAFK, MAMDC2, MAMDC4, MAN2A2, MAP1LC3C, MAP3K11, MAP3K12, MAP4K2, MAPK7, MBOAT7, MEDAG, MEGF6, MFAP2, MFGE8, MFNG, MGARP, MGAT2, MIDN, MMP11, MMP2, MMP24OS, MNMIP1, MOXD1, MPI, MRGPRF, MRPL38, MRTFA, MSLN, MSRB3, MXD3, MXRA8, MYADM, MYD88, MYH11, MYL11, MYL6B, MYL9, MYLK, MYO1G, MYO7B, MYOC, N4BP3, NAA80, NADSYN1, NAGLU, NAPSA, NCF4, NDUFAF3, NFATC4, NFKBID, NGF, NID1, NPR2, NR2C2AP, NRROS, NSUN4, NT5C, NUCB2, NUDT17, NUMBL, OAF, OLFML2B, OLFML3, ORAI2, OSBPL5, OSCAR, OSGIN1, PACS1, PAMR1, PAPPA2, PARD3B, PARVA, PARVG, PBLD, PCDH12, PCDHB7, PCDHGA2, PCOLCE, PCSK5, PCSK7, PDCD1LG2, PDF, PDIA5, PDLIM2, PDLIM7, PDPR, PEAR1, PGC, PHGR1, PHLDA1, PHYHD1, PIH1D2, PIK3R5, PIM3, PKD2, PKDCC, PLCB2, PLCD3, POFUT4, POLM, PPFIBP2, PPM1F, PPP1R18, PRAM1, PRDM11, PRDM6, PRIMA1, PRKD2, PRKG1, PRMT2IP, PRMT6, PRR22, PRR7, PRRT3, PRRX1, PRSS12, PRSS27, PSMB10, PTGER1, PTGER2, PTGFR, PTGIR, PTGIS, PTK2B, PTPN7, PTPRCAP, PUSL1, PXDC1, QSOX1, QTGAL, RAB17, RAB37, RAC2, RAI14, RARA, RASAL3, RASGRP2, RASGRP4, RASL11A, RASL12, RASSF9, RECK, RELT, REM1, REM2, RENBP, RETN, RFLNB, RGS14, RGS19, RGS3, RHCG, RHOG, RILPL2, RIN3, RNF167, RNF215, RPS6KA2, RPS9, RUNX3, S100A4, S1PR3, S1PR4, SAMD11, SAMD5, SBSPON, SCAMP4, SCARF2, SCN7A, SCUBE3, SEC24D, SEMA5A, SERPINB1, SERTAD2, SERTAD4, SFRP1, SFTPD, SH3BGRL3, SH3BP4, SH3PXD2B, SHB, SHF, SHKBP1, SIGLEC10, SIPA1, SLC12A9, SLC16A11, SLC16A13, SLC18A2, SLC27A3, SLC35A2, SLC35B2, SLC39A13, SLC39A3, SLC44A3, SLC46A1, SLC49A3, SLC4A11, SMTN, SMUG1, SNAI2, SNX22, SNX32, SNX33, SPATA2L, SPI1, SPNS1, SPOCD1, SQSTM1, SRC, SSC5D, ST3GAL2, ST6GALNAC1, STC2, STON1, STON1-GTF2A1L, SYCE2, SYDE1, TACR2, TAF10, TAF6L, TAGLN, TAGLN2, TBC1D10C, TBC1D2, TBC1D25, TBX6, TCF15, TEAD3, TEDC1, TGFB1, TGFB1I1, TGIF1, THBS2, THPO, THSD1, TIGD5, TIMP2, TLCD2, TLN1, TMC6, TMC8, TMCO6, TMED1, TMEM102, TMEM121, TMEM150A, TMEM158, TMEM17, TMEM200B, TMEM44, TMEM47, TNFRSF11B, TNRC18, TOB1, TPBG, TPM2, TPRN, TPSG1, TRERF1, TRH, TRNP1, TRPC6, TSC1, TSC22D3, TSPAN2, TSPAN32, TWIST1, TWIST2, TWSG1, TYK2, TYROBP, UAP1L1, UBALD1, UCN2, UNC5CL, UQCR11, VGLL3, VPS37B, VSIG10L, VSIR, VWCE, WAS, WASF2, WBP1, WDR24, WIF1, WTIP, XPNPEP2, ZBTB45, ZC2HC1C, ZDHHC1, ZDHHC11, ZFP2, ZFP36, ZFP36L2, ZFTA, ZMIZ1, ZNF112, ZNF135, ZNF274, ZNF497, ZNF500, ZNF517, ZNF521, ZNF568, ZNF579, ZNF580, ZNF662, ZNF687, ZNF696, ZNF771, ZNF784, ZNF837, ZNRF1, ZYX
Column: mmc4.xlsx-Uterus_DOWN-Ensembl_Gene_ID

Genes (681): ABCC1, ABCC8, ABHD16A, ABI3BP, ABTB1, ACAP1, ACBD4, ACOX3, ACP2, ACP6, ACTA2, ADAM33, ADAMTS1, ADAMTS12, ADAMTS2, ADAMTS5, ADAMTS7, ADAMTSL1, ADGRA2, ADGRD1, ADM5, ADRA2C, AEBP1, AFAP1L1, AIF1, AKNA, AKT1S1, ALDH3B1, ALG1, ALKBH6, ALOX12, ALX4, AMDHD2, AMOTL2, ANGPT1, ANGPTL7, ANKRD65, ANTKMT, ANTXR1, ANXA13, APCDD1L, APOBR, APOL4, ARFRP1, ARHGAP4, ARHGAP45, ARHGAP9, ARHGDIB, ARHGEF1, ARHGEF2, ARID3A, ARSJ, ASAP3, ASB6, ATOH8, ATP2A3, B3GALT4, B4GALT7, BACC1, BBC3, BDKRB1, BET1L, BGN, BLOC1S4, BMPER, BOC, BTBD19, BTC, C11orf21, C11orf24, C12orf75, C17orf107, C19orf25, C19orf38, C1QTNF3, C1QTNF7, C1R, C1S, C20orf141, C2CD4B, CA2, CA3, CACFD1, CALD1, CALHM2, CALHM5, CAPN5, CARD19, CARD9, CARMIL2, CARS2, CASP12, CBFA2T3, CBX8, CCBE1, CCDC102A, CCDC102B, CCDC142, CCDC71, CCDC80, CCDC88B, CCDC97, CCL26, CCN4, CCR10, CD248, CD300A, CD34, CD37, CD52, CD69, CD72, CDC14B, CDC42EP2, CDC42EP3, CDC42EP5, CDON, CDPF1, CEACAM4, CEMIP, CFAP119, CHIC2, CHPT1, CHST11, CHST14, CIAO3, CIDEB, CIITA, CITED2, CLCF1, CLMP, CMTM7, CNPY3, COL13A1, COL14A1, COL15A1, COL16A1, COL1A2, COL22A1, COL23A1, COL27A1, COL3A1, COL4A4, COL4A6, COL5A2, COL6A1, COL6A2, COL6A3, COL8A2, COLEC12, COPZ2, CORO1A, CORO1B, CORO2A, CORO7, COTL1, CPA3, CPAMD8, CPXM1, CPZ, CREB3L4, CRTC2, CSNK1D, CSPG4, CSRNP1, CST7, CTDNEP1, CTF1, CTHRC1, CTSK, CTSW, CTU2, CXCL8, CXCR4, CYBA, CYGB, CYP2B6, CYP4X1, CYSRT1, CYTH3, CYTL1, DALRD3, DBP, DCAF15, DCHS1, DDAH2, DDR2, DDX51, DENND2A, DENND2B, DIPK1B, DISP1, DOK2, DOK3, DRAM1, DSTN, DUSP2, DYNLT4, DYNLT5, EDN3, EFEMP1, EFEMP2, EGLN2, EGR1, EID2, ELAC1, ELF4, ELN, EMILIN1, EMP3, EMX2, ENDOU, EPHA2, EPHB3, ERBB3, ERG, ERICH4, EVA1A, F2RL2, FAM20C, FAM229A, FAM53A, FAM78A, FANK1, FAP, FBLIM1, FBLN1, FBLN5, FBN1, FCGRT, FCHO1, FERMT3, FES, FGD1, FGD5, FGF10, FGF7, FHOD1, FKBP11, FMNL1, FOSL1, FOXL1, FOXP2, FRAT1, FREM1, FRMD4A, FSTL1, FUT2, FXYD5, FZD2, GABARAP, GADD45B, GAL3ST4, GALNT4, GAS1, GATA5, GDF10, GLI2, GLI4, GLIS2, GLIS3, GLT8D2, GMFG, GMIP, GNAI2, GPBAR1, GPN2, GPR161, GPSM3, GPX7, GREM1, GRK2, GRK6, GSTM5, GSTO2, GTF2A1L, HBA1, HCST, HDDC3, HEPH, HERPUD2, HIC1, HMCN2, HOXA3, HOXB5, HOXB6, HOXD3, HSD17B11, HUNK, HYAL3, ICAM3, ICOSLG, ID1, ID3, IER5, IER5L, IFFO1, IFT20, IFT70A, IGFBP2, IGFBP6, IHH, IKBKG, IKZF4, IL15RA, IL20RA, IL2RG, INKA1, INPP5D, IRAG1, IRF2BP1, IRS1, ITGA10, ITGA11, ITGA9, ITGBL1, ITM2A, JAK3, JDP2, JUNB, JUND, KANK2, KANK3, KAT5, KCNK5, KCNMB1, KCNMB2, KCTD15, KDELR3, KDM4D, KIAA1614, KIF7, KLF2, L3HYPDH, LAPTM5, LASP1, LAT2, LAYN, LEMD2, LENG1, LGR6, LIF, LILRA2, LIMD2, LMO2, LMOD1, LNP1, LPAR2, LRCH4, LRFN1, LRMDA, LRRC14, LRRC34, LRRK1, LRRN4CL, LSP1, LTB, LTBP1, LTBP2, LUM, LYL1, LZTR1, MAFF, MAFK, MAGIX, MAMDC2, MAMDC4, MAN2A2, MAP1LC3C, MAP3K11, MAP3K12, MAP4K2, MAPK7, MBOAT7, MEDAG, MEGF6, MFAP2, MFGE8, MFNG, MGARP, MGAT2, MIDN, MMP11, MMP2, MNMIP1, MOXD1, MPI, MRGPRF, MRM1, MRPL38, MRTFA, MSLN, MSRB3, MXD3, MXRA8, MYADM, MYD88, MYH11, MYL11, MYL6B, MYL9, MYLK, MYO1G, MYO7B, MYOC, N4BP3, NADSYN1, NAGLU, NAPSA, NBL1, NCF4, NDUFAF3, NFATC4, NFKBID, NGF, NID1, NPR2, NR2C2AP, NRROS, NSUN4, NT5C, NUCB2, NUDT17, NUMBL, OAF, OLFML2B, OLFML3, ORAI1, ORAI2, OSBPL5, OSCAR, OSGIN1, PACS1, PAMR1, PAPPA2, PARD3B, PARVA, PARVG, PBLD, PCDH12, PCDHB7, PCDHGA2, PCOLCE, PCSK5, PCSK7, PDCD1LG2, PDF, PDIA5, PDLIM2, PDLIM7, PDPR, PEAR1, PGC, PHGR1, PHLDA1, PHYHD1, PIH1D2, PIK3R5, PIM3, PKD2, PKDCC, PLCB2, PLCD3, POFUT4, POLM, PPFIBP2, PPM1F, PPP1R18, PRAM1, PRDM11, PRDM6, PRIMA1, PRKD2, PRKG1, PRMT2IP, PRMT6, PRR22, PRR7, PRRT3, PRRX1, PRSS12, PRSS27, PSMB10, PTGER1, PTGER2, PTGFR, PTGIR, PTGIS, PTK2B, PTPN7, PTPRCAP, PUSL1, PXDC1, QSOX1, QTGAL, RAB17, RAB37, RAC2, RAI14, RARA, RASAL3, RASGRP2, RASGRP4, RASL11A, RASL12, RASSF9, RECK, RELT, REM1, REM2, RENBP, RETN, RFLNB, RGS14, RGS19, RGS3, RHCG, RHOG, RILPL2, RIN3, RNF167, RNF215, RPS6KA2, RPS9, RUNX3, S100A4, S1PR3, S1PR4, SAMD11, SAMD5, SBSPON, SCAMP4, SCARF2, SCN7A, SCUBE3, SEC24D, SEMA5A, SERPINB1, SERTAD2, SERTAD4, SFRP1, SFTPD, SH3BGRL3, SH3BP4, SH3PXD2B, SHB, SHF, SHKBP1, SIGLEC10, SIPA1, SLC12A9, SLC16A11, SLC16A13, SLC18A2, SLC27A3, SLC35A2, SLC35B2, SLC39A13, SLC39A3, SLC44A3, SLC46A1, SLC49A3, SLC4A11, SMTN, SMUG1, SNAI2, SNX22, SNX32, SNX33, SPATA2L, SPI1, SPNS1, SPOCD1, SPON1, SQSTM1, SRC, SSC5D, ST3GAL2, ST6GALNAC1, STC2, STON1, SYCE2, SYDE1, TACR2, TAF10, TAF6L, TAGLN, TAGLN2, TBC1D10C, TBC1D2, TBC1D25, TBX6, TCF15, TEAD3, TEDC1, TGFB1, TGFB1I1, TGIF1, THBS2, THPO, THSD1, TIGD5, TIMP2, TLCD2, TLN1, TMC6, TMC8, TMCO6, TMED1, TMEM102, TMEM121, TMEM150A, TMEM158, TMEM17, TMEM200B, TMEM44, TMEM47, TNFRSF11B, TNRC18, TOB1, TPBG, TPM2, TPRN, TPSG1, TRERF1, TRH, TRNP1, TRPC6, TSC1, TSC22D3, TSPAN2, TSPAN32, TWIST1, TWIST2, TWSG1, TYK2, TYROBP, UAP1L1, UBALD1, UCN2, UNC5CL, UQCR11, VGLL3, VPS37B, VSIG10L, VSIR, VWCE, WAS, WASF2, WBP1, WDR24, WIF1, WTIP, XPNPEP2, ZBTB45, ZC2HC1C, ZCCHC3, ZDHHC1, ZDHHC11, ZFP2, ZFP36, ZFP36L2, ZMIZ1, ZNF112, ZNF135, ZNF274, ZNF497, ZNF500, ZNF517, ZNF521, ZNF568, ZNF579, ZNF580, ZNF662, ZNF687, ZNF696, ZNF771, ZNF784, ZNF837, ZNRF1, ZYX
Column: mmc4.xlsx-Uterus_DOWN-Gene_Symbol

Genes (710): ABCA10, ABCA6, ABCA9, ABCB9, ABHD17A, ABI3, ABTB1, ACAP1, ACCS, ADA2, ADAM28, ADAM33, ADAM8, ADAP2, ADCY4, ADCY7, ADGRE1, ADGRE2, ADGRE3, ADGRE5, ADGRG3, ADGRG5, AIF1, AIM2, AKNA, ALOX5, ALOX5AP, ALPK1, ALPK2, AMPD3, ANKRD13D, ANXA2R, AP5B1, APBB1IP, APBB3, APOBR, APOL3, AQP9, ARAP1, ARAP3, ARHGAP15, ARHGAP25, ARHGAP27, ARHGAP30, ARHGAP4, ARHGAP45, ARHGAP9, ARHGDIB, ARHGEF1, ARHGEF18, ARHGEF6, ARID5A, ARL11, ARL4C, ARPC3, ARPC5, ARRB2, ASIC3, ATG16L2, ATP2A3, B2M, BANK1, BCL2A1, BID, BIN2, BIN3, BST1, BTBD19, BTG1, BTK, BTN3A1, BTN3A2, BTN3A3, C11orf21, C11orf96, C16orf54, C19orf38, C1orf162, C2orf92, C3AR1, C5AR1, C5AR2, CACNA1C, CALHM2, CALHM6, CARD16, CARD8, CARD9, CARMIL2, CASP10, CASP4, CASP8, CBFA2T3, CCDC102B, CCDC69, CCDC88B, CCL8, CCNL1, CCR5, CD101, CD1A, CD1C, CD1D, CD2, CD300A, CD300C, CD300E, CD300LB, CD300LF, CD33, CD37, CD38, CD3G, CD52, CD53, CD68, CD69, CD74, CD83, CD84, CD86, CD8A, CDA, CDC42SE1, CDC42SE2, CDH19, CDKN2D, CEACAM3, CEACAM4, CELF2, CERKL, CFLAR, CFP, CHFR, CHST11, CIDEB, CIITA, CLC, CLEC12A, CLEC4E, CLEC5A, CMKLR1, CMTM3, CMTM6, CNPY3, CORO1A, CORO7, COTL1, COX17, CR1, CRIP1, CRTC2, CSF3R, CSGALNACT2, CST7, CTBS, CTNNA3, CTSS, CXCL3, CXCR2, CXCR4, CXorf38, CYB5R4, CYBA, CYBB, CYSLTR1, CYTH1, CYTH4, CYTIP, DAPK2, DAPP1, DAZAP2, DBNL, DDX39B, DEF6, DEF8, DENND1C, DENND2D, DENND3, DENND5A, DGKA, DGKG, DGLUCY, DHX58, DOCK8, DOK2, DPEP2, DSE, DYNLT4, DYSF, EAF2, EDA2R, EDEM2, EFHD2, EGLN2, ELF4, ELMO1, EMB, EMP3, ENGASE, ERAP2, EVI2A, EVI2B, EVL, EZH1, F13A1, FAM156B, FAM221A, FAM47E, FAM78A, FBXO6, FCER1G, FCGR1A, FCGR2A, FCGR2B, FCGR3B, FCHO1, FCHSD1, FCMR, FCN1, FERMT3, FES, FFAR2, FGD2, FGD3, FGR, FLI1, FLT3LG, FMNL1, FOSL2, FOXN3, FPR1, FPR2, FUT7, FYB1, GAB2, GAB3, GALNS, GAPT, GBGT1, GBP2, GGT5, GGTA1, GIMAP1, GIMAP2, GIMAP5, GIMAP6, GIMAP7, GIMAP8, GLIPR1, GLIPR2, GMFG, GMIP, GNLY, GPBAR1, GPR132, GPR17, GPR183, GPR65, GPR84, GPSM3, GRAP, GRB2, GRK2, GRK3, GSDMB, GSTK1, GZMA, GZMH, GZMM, HACD4, HAL, HAVCR2, HCAR3, HCK, HCLS1, HCN3, HCST, HK3, HLA-A, HLA-B, HLA-C, HLA-DMA, HLA-DMB, HLA-DOB, HLA-DPA1, HLA-DPB1, HLA-DQB1, HLA-DQB2, HLA-DRA, HLA-DRB1, HLA-DRB5, HLA-E, HLA-F, HLA-G, HLX, HSD17B11, HSH2D, HVCN1, ICAM2, ICAM3, IFI16, IFI30, IFNAR2, IFNGR1, IGSF6, IKBKB, IKZF1, IL10RA, IL10RB, IL12RB1, IL16, IL17RA, IL27RA, IL2RG, IL4R, IL6R, IL7, INMT, INPP5D, INTS6L, IPCEF1, IQSEC1, IRAK3, IRF1, IRF2, IRF5, IRF8, IRF9, ITGAL, ITGAM, ITGAX, ITGB2, JAK3, KAT8, KCNAB2, KDM4B, KIAA0040, KLF13, KLF2, KLF6, KLHDC1, KLHL6, L3MBTL1, LAPTM5, LAT, LAT2, LCP1, LCP2, LFNG, LGALS9, LILRA1, LILRA2, LILRA5, LILRA6, LILRB1, LILRB2, LILRB3, LILRB4, LIMD2, LINGO3, LITAF, LMO2, LRCH4, LRMDA, LRRC25, LSP1, LST1, LTB, LTB4R, LTB4R2, LTK, LY86, LY9, LYN, LYSMD2, MAN2A2, MAN2B1, MANBA, MAP3K3, MAP3K8, MAP4K2, MAPK8IP3, MBD2, MCEMP1, MCL1, MFNG, MICAL1, MICAL3, MILR1, MMP19, MMP9, MOB3A, MPEG1, MPP3, MPPE1, MR1, MS4A4A, MS4A4E, MS4A6A, MSL3, MX2, MYD88, MYO15B, MYO1F, MYO1G, MYO9B, N4BP2L1, NAAA, NADSYN1, NAV1, NBEAL2, NCF1, NCF2, NCF4, NCKAP1L, NDST2, NFAM1, NFKB1, NFKBIZ, NIBAN1, NINJ1, NINJ2, NKG7, NLRC5, NLRP1, NLRP3, NMI, NMUR1, NOD2, NOTCH1, NPHP3, NPHP4, NPIPB12, NPIPB5, NPR1, NPR2, NR4A2, NRROS, NSMAF, NTN5, OAS1, OSCAR, OSTF1, OXER1, P2RX6, P2RX7, P2RY13, PACS2, PADI4, PARP10, PARP15, PARP8, PARVG, PBX2, PCDHGA7, PCDHGA9, PCED1B, PDCD1, PDCD1LG2, PDE1C, PELI1, PGLYRP1, PGS1, PHF21A, PHLDB1, PIK3AP1, PIK3CD, PIK3CG, PIK3IP1, PIK3R5, PILRA, PLA2G6, PLAC8, PLBD1, PLCB2, PLD4, PLEK, PLEKHO1, PLEKHO2, PLXNC1, PNRC1, POLM, POU2F2, PPBP, PPM1F, PPM1M, PPP1R18, PRAM1, PRDM1, PREX1, PRF1, PRKCD, PRKD2, PROK2, PRUNE2, PSD4, PSMB10, PSMB8, PSMB9, PSTPIP1, PTAFR, PTEN, PTGER2, PTGER4, PTK2B, PTPN18, PTPN22, PTPN6, PTPN7, PTPRC, PTPRCAP, PTPRE, PYCARD, PYGL, QPCT, RAB27A, RABL2A, RABL2B, RAC2, RALGDS, RASA3, RASAL3, RASGRP2, RASGRP4, RASSF2, RASSF3, RASSF4, RCBTB2, RCSD1, RELT, REM1, RENBP, RGS10, RGS11, RGS14, RGS19, RHBDF2, RILPL2, RIN3, RINL, RIPK3, RIPOR2, RNASE6, RNASEK, RNASET2, RNF130, RNF144B, RNF166, RNF19B, RNF207, RP2, RPS6KA1, RTP4, RUNX1, RUNX3, S100A12, S100A9, S1PR4, S1PR5, SAMSN1, SASH3, SCARF1, SEC31B, SECTM1, SELL, SELPLG, SEMA3B, SEMA4A, SEMA4D, SERPINB8, SH2D3C, SH3BGRL, SH3BP1, SH3BP2, SHFL, SHKBP1, SIGLEC10, SIGLEC14, SIGLEC7, SIGLEC9, SIPA1, SIRPA, SIRPB1, SIRPB2, SLA, SLA2, SLC11A1, SLC12A9, SLC15A3, SLC25A34, SLC27A1, SLC27A3, SLC38A11, SLC45A4, SLC49A3, SLC6A6, SLC9A8, SMAP2, SNAP23, SNX10, SNX20, SOWAHD, SP110, SPATA13, SPI1, SRGN, ST8SIA4, STAB1, STARD13, STARD5, STAT2, STAT5B, STAT6, STK10, STK17B, STX11, STX16, STXBP2, SULT1A1, SUSD6, SYK, SYTL1, TAFAZZIN, TAGAP, TAMALIN, TAP1, TAP2, TAPBP, TAPBPL, TASL, TBC1D10C, TBC1D22A, TBX21, TBX3, TBXAS1, TCEA2, TCIRG1, TESPA1, TFEC, TIPE2, TLR2, TLR6, TLR8, TMC6, TMC8, TMEM132C, TMEM140, TMEM150B, TMEM154, TMEM170B, TMEM273, TMEM71, TMEM91, TMIE, TNFAIP2, TNFAIP3, TNFAIP8, TNFRSF10C, TNFRSF14, TNFRSF1B, TNFRSF4, TNFSF13B, TNFSF14, TNFSF8, TRAF3IP3, TRAPPC14, TREM2, TRIM21, TRIM25, TRIM38, TRPV2, TTLL3, TYK2, TYMP, TYROBP, UBA7, UBE2L6, UNC13D, USF1, USP4, UVSSA, VASP, VAV1, VENTX, VMAC, VSIR, WAS, WDFY2, WDFY4, WIPF1, XCL2, XPO6, YJU2B, YPEL3, ZAP70, ZBP1, ZFP36L2, ZFYVE28, ZMAT1, ZNF112, ZNF248, ZNF276, ZNF404, ZNF467, ZNF667, ZNF76, ZNF83, ZNF846, ZRSR2
Column: mmc4.xlsx-Multitissue_UP-Ensembl_Gene_ID

Paper: PMC6961210 (part 9 of 10)
